Paper: PMC6349179
Source: Rummagene, which extracts columns of genes from supplementary tables. Genes are given as human symbols even where the study used another organism, and not in the table's order.

Column: JCMM-23-1415-s003.xlsx-DIFF_MAPK-HSPA1A
Caption: MAPK signalling pathway related mRNAs (Figure 1C). These common genes are showed in Table **S2**  Click here for additional data file
Genes (26): HSPA2, MAPKAPK3, FGF21, RELB, DDIT3, GADD45A, GADD45B, DUSP10, MAP3K14, JUN, DUSP4, NR4A1, IGF2, DUSP1, FLNA, IL1RAP, PLA2G4C, PAK1, PDGFA, EPHA2, RPS6KA3, ATF4, DUSP8, RPS6KA1, TRAF6, FLNC
